Source: Rummagene, which extracts columns of genes from supplementary tables. Genes are given as human symbols even where the study used another organism, and not in the table's order.

Genes (6): IL11, IL17A, PTGS2, TNFRSF11A, TNFRSF11B, TNFSF11
Column: ar1779.nxml--Gene_name
Caption: by the manufacturer. Briefly, reactions were performed in 20 μl with 20 ng RNA, **1**  Primer sequences for several factors involved in bone regulation and for β-actinβ-ActinIL-11IL-17COX-2iNOSOPGRANKRANKL

Paper: PMC1257432
